Paper: PMC10031647
Source: Rummagene, which extracts columns of genes from supplementary tables. Genes are given as human symbols even where the study used another organism, and not in the table's order.

Column: fimmu-13-1094644.nxml--Maxpar
Caption: sample was phenotyped at baseline using a 15-parameter monocyte and macrophage CyTOF panel ( **Table 2**)  Antibody informationTargetCD19CD11bCD7CD66CD36CD163CD45CD11cCD14CD16CD38CD206CD33CD3HLA-DR
Genes (9): CD163, CD14, PTPRC, CD7, CD36, MRC1, CD33, CD38, CD19
